Source: Rummagene, which extracts columns of genes from supplementary tables. Genes are given as human symbols even where the study used another organism, and not in the table's order.

Genes (56): MAPK3, DMGDH, GCDH, SREBF1, LGR5, PABPC4, MAP1LC3A, HLA-DQA1, FBXW7, BHMT, HSD17B12, PDE2A, MAN2C1, ACP2, ABO, SETD2, NOB1, RPL13, B3GALNT2, HYAL1, BDH2, RPL8, SNRPC, FARSA, SLC7A7, RNASEH2C, ST6GAL1, CD79B, DDX39B, CPSF1, ITGB6, PCGF3, VARS2, CALR, HSD17B1, MAN2A2, HLA-DQA2, CASP3, ABCC5, C4B, NDUFAF6, CCND2, PSMC3, HLA-DRB1, HLA-DQB1, WFS1, INHBB, GCK, APIP, PTH1R, PIGU, CAMK2B, HYAL3, SNRPD2, MAPK12, DDX42
Column: 12864_2022_8587_MOESM6_ESM.xlsx-Sheet_1-Unnamed_8
Caption: Encyclopedia of Genes and Genomes (KEGG) pathways were not those linked to metabolism (Table **S5**)  Additional file 6: Table S5. Enriched KEGG pathways based on T2D SNPs

Genes (447): BHMT, NPIPB12, CAMK1D, KLHL18, ICAM2, CNTNAP1, RPL13, NKX6-3, SAE1, POLR2J3, GIPR, LRRC66, YJEFN3, TTLL6, ZFTRAF1, MAN2C1, LTBP3, MARK3, FAM185A, PPP1R16A, NBEAL2, MEST, SETD9, ZNF34, CAMK2B, MAP3K3, CRHR2, DEUP1, L3MBTL2, EYA2, APIP, CTSZ, SAMM50, POC5, SLC38A11, EDEM2, ALKBH5, INO80E, ATP13A1, NDUFAF6, TSPAN8, ASIC3, MTRFR, TUBG1, SNRPC, GPN1, CALR, NUDCD3, RGS11, TNFSF12, MYT1, SEPTIN12, UBE2E2, SKOR1, P2RX7, PLA2G4B, CCND2, SIN3A, NRBP1, HLA-DQB1, CCDC47, CD79B, SNUPN, KMT5A, RPL22L1, SNX32, MON1A, EHBP1L1, ARL6IP4, GCDH, NFAT5, SLC7A7, DRC3, MAPK8IP1, RGS12, P2RX4, DGKQ, NAPEPLD, FTSJ3, INTS8, RYBP, TSPAN3, RCVRN, INHBB, NUP133, CHRNB1, RPL8, RBM6, MST1R, JMJD7, PPIP5K2, POLR2J2, VPS13C, RBL2, CEP68, AP3S2, ZFYVE21, ZFP36L2, SLC71A2, ZNF251, TUBG2, XKR6, C11orf21, CLN3, CEP41, UBXN8, TP53INP1, FARSA, DNASE1, HSD17B12, LPL, ZBTB46, BHMT2, HLA-DQA2, PDHX, L1TD1, ITCH, GMIP, NEIL1, ENTR1, SPNS1, PROCR, ERN1, SHBG, CENPE, PPM1G, HLA-DRB1, INKA1, UBA7, PRDX2, KIFC2, FNBP4, IRX3, SSR1, CISD2, THADA, PKHD1L1, TBX6, DMPK, MTMR3, NR1D2, MAPK12, KLF14, OXA1L, CENPU, NOB1, LTK, ST6GAL1, IRS1, TSPAN32, RPL10A, UBAP2, CKB, CD101, ITIH4, RASA4B, HLA-DQB2, CCDC92, ARMC10, PAM, MAN2A2, FBXW7, ATP2A1, NLRC3, TLCD3B, RAPSN, MYBPC3, CARD9, PELO, OSER1, RNF123, SPPL3, VPS28, RASA4, PIGU, COPG2, MAU2, CAMKV, MRPL52, PSMC3, DDX42, JAZF1, ITGB6, PEMT, KDM4B, PLA2R1, ZNF517, TRPC4AP, OPRL1, SREBF1, ACP2, RABEP2, FNDC4, BOLA2, NUDCD1, CCDC134, C4B, RCCD1, SYCE2, XRCC3, ISL2, ANKDD1B, DRG2, SPATA31H1, BDH2, KLF1, ARHGDIG, SAXO1, SYN2, GAK, MTMR9, SULT1A2, HLA-DOB, THOC5, MYEOV, AKTIP, MACF1, CASP3, CRY2, WSB2, MARCHF5, SLC33A2, PRSS3, NOTCH4, MST1, TH, SPDYE2, MYO15A, RNF146, NDUFAF1, HERC1, TPCN2, MPHOSPH9, BECN1, PSMC5, LPA, GATAD2A, TRAP1, HSD17B1, COBLL1, FTO, CDKN2C, KCNJ11, FAM221A, UBE2D3, CD81, VARS2, IL27, SAT2, SGCB, DNASE2, SLC22A3, PABPC4, BTBD16, SCD5, EVI5L, FBXL22, FAM13A, KCNAB3, PSMD6, SGF29, ABCC8, CCHCR1, GMPPB, PRR29, UPK3BL1, HAUS6, ARPIN, PTPDC1, PLEKHA1, RNASEH2C, ANPEP, CTSW, XRN2, ALKAL2, SNX17, LRRC14, DOC2A, CYB5D2, KRTCAP3, TOM1L2, SNF8, SETD2, RETREG3, SEC61A2, PMPCA, ARHGAP39, SPRED2, PTH1R, NPIPB7, COASY, KLHL42, IMP3, DCUN1D4, NAGLU, CFDP1, SRGAP2, CDKN2B, TUFM, HYAL3, SMARCD2, FBXL13, HMG20A, YPEL3, GPSM1, ACADS, ADAMTSL1, WFS1, RFT1, ABO, C1QTNF4, RFC5, CAVIN1, COA8, KCNC1, SCAP, DCAF16, GPT, PATJ, ABCB9, CCNE2, GDPD3, GCKR, IGF2BP2, PDE8B, B3GALNT2, NPRL3, C12orf43, MAP2K5, DNAH10, ZNF589, IFT38, ATRIP, PRUNE1, PDIA2, EIF3C, MSANTD1, TMEM170A, TMEM129, RPAP1, ABCC5, LAT, CLEC18A, SFMBT1, PSMC3IP, FAM234A, ATXN2L, APOBR, LGR5, PIAS1, PDGFC, CDK2AP1, RFPL2, LAMA1, UVSSA, SEC16A, DESI1, PRRT1, TMEM150C, UBE3C, NUCB2, SSPN, DNLZ, CENPW, MEI1, GCK, STRADA, AADAC, SMCO4, WNT6, SPTBN5, PCGF3, LRRC17, BCAR1, TM6SF2, MAPK3, CDK8, AOC1, TIGAR, PEPD, DDX39B, TEF, TYRO3, SCX, HYAL1, MTCH2, PITPNM2, HLA-DQA1, SH2B1, PIM3, VEGFA, ALS2CL, NCR3LG1, NUP160, LYL1, INPP5E, JMY, BMP8A, SLC12A8, VPS33B, OGFOD2, METTL15, BOP1, SLC39A13, BLTP3A, MAP1LC3A, HLA-C, KCNK7, SNRPD2, ATRAID, ARMS2, DMGDH, MOV10L1, SCAMP5, LY6G5B, ZZEF1, FBRSL1, CHST8, CPSF1, IQCH, NPIPB9, ZNF664, TRMT61A, NUDT2, POLE, PDE2A, FGF11, NFATC2IP, KLC1, RGS19, NOTCH2, EFNB3, SULT1A1, ANK1, ATF6B, UBE2Z, FST, PRIMPOL, ATP5MC1, EIF3M, TNKS2, SNX33, STARD10, PPIF, DVL3, ATP1B2, CALCOCO2
Column: 12864_2022_8587_MOESM3_ESM.xlsx-Sheet_1-Unnamed_3
Caption: the 403 SNPs, there were 189 eQTLs across the 12 metabolic tissues investigated (Table **S2**)  Additional file 3: Table S2. eQTLs associated with T2D SNPs

Genes (106): NEIL1, DGKQ, TRMT61A, HLA-DRB1, RBL2, IL27, NOTCH4, GMPPB, PROCR, HLA-C, CAMK2B, APIP, MST1, VEGFA, UBA7, SULT1A2, NOB1, PTH1R, SETD9, EFNB3, TUBG2, KIFC2, TUBG1, MAP3K3, NUP160, HLA-DQA1, BHMT, DDX39B, CPSF1, CNTNAP1, HLA-DQA2, FARSA, CENPU, PDE2A, TNKS2, VARS2, MAPK12, NUP133, MAP1LC3A, DMGDH, NOTCH2, C4B, ADAMTSL1, HYAL3, LTBP3, ATP13A1, CASP3, MAPK3, INO80E, INHBB, P2RX4, JMY, SETD2, CDK8, SYCE2, IMP3, OPRL1, WFS1, ABCC5, EIF3C, ICAM2, SH2B1, CALR, HLA-DQB1, CCNE2, HYAL1, IFT38, PDHX, MAN2C1, SAE1, WNT6, ST6GAL1, KDM4B, LGR5, RPL13, SNRPD2, CKB, XRCC3, GCDH, PLA2G4B, ITGB6, MAN2A2, MST1R, PSMC3, UBE2D3, TUFM, EDEM2, HSD17B12, RPL8, KCNK7, RFT1, HAUS6, SNUPN, PIGU, HSD17B1, NAPEPLD, POLE, PSMC3IP, BDH2, RGS19, MARK3, CCND2, NRBP1, NDUFAF6, SLC22A3, SEC16A
Column: 12864_2022_8587_MOESM7_ESM.xlsx-Sheet_1-Unnamed_8
Caption: pathway was Eukaryotic Translation Elongation, in which the ribosomes play a key role (Table **S6**)  Additional file 7: Table S6. Enriched REACTOME pathways based on T2D SNPs

Paper: PMC9107144
